Paper: PMC5852574
Gene lists read by software from the paper's tables and supplementary files (Rummagene). Names were converted to human gene symbols, whatever the organism studied; row order is not kept.

Column: genes-09-00078.nxml--Gene_Name
Caption: to choose 14 CpG sites for a mortality predictor. These sites are listed in **Table 4**  The variables chosen by the least absolute shrinkage and selection operator (LASSO) for the mortality predictor. The second column gives the coefficients for the linear predictor. All methylation values are normalized to have a standard deviation of 1LRRC41, UQCRHSLC1A5MCTP2LEPREL1HERC3C12orf47, MAPKAPK5C6orf147
Genes (5): MCTP2 SLC1A5 KHDC1 P3H2 HERC3
